Paper: PMC7075910
Gene lists read by software from the paper's tables and supplementary files (Rummagene). Names were converted to human gene symbols, whatever the organism studied; row order is not kept.

Column: 41598_2020_61734_MOESM7_ESM.xlsx-clusters_all_txt-Name
Caption: Supplementary information7
Genes (1079): NCOR1 TMEM38A FAM114A1 NANOG PDPR SLAIN1 SCGB3A2 TNFRSF9 CDH12 CSPG5 PI4KB ATP12A RARB NKX2-1 TTN BICDL2 PRAME CD207 GOLGA8K P4HA3 HBA2 CD82 MAP10 NR2F2 COL21A1 TEX14 MECOM CLIC3 TTC32 ZNF311 ENTPD3 GBP5 ITGA11 SRPX2 KLK5 HPCAL4 GALNT3 ARHGDIG ACVRL1 SMOC1 FRK NNMT MYOM2 TFR2 SLC7A4 DUSP19 SIM2 MAML2 TRAPPC8 ENDOD1 LHX2 PRRX1 IL6ST C8orf34 ACYP1 NRROS CD177 TMEM132E CDH11 KLK1 CDH13 TRPM6 TDO2 GNL1 HPGD SNAP47 ZNF528 PVR TCF24 GPBAR1 GNGT1 FILIP1L CDC42EP5 LIX1 C12orf56 FGF5 EOMES ULBP1 LEFTY1 NXPE2 EFCAB13 SLC30A3 SMPDL3B CBLC BLTP2 ARSI KLHL15 ZNF768 NFATC2 S1PR1 HENMT1 HOXD13 RNF150 IL1R1 KHDC4 ST6GAL2 NEIL1 RBM15 DNMT3B ZNF736 LRRC15 TENT5A HSPA4L RAB37 GRIA3 ALKBH5 TMEM87B NOPCHAP1 MATN2 ATP6V1B1 CRYGD CKMT1A CNMD ALOX12B GBP4 ZAP70 ATP7B ARL17B WIPI1 CHPF LAD1 LTBP3 BMP8B FKBP7 GBP3 KIF26B CDKN2C TTR MSRB3 TECRL HAP1 MFSD6 KCTD16 CHRNB2 GFRA3 WDR76 MMRN2 MANSC1 MED9 NCR3LG1 CAVIN2 ERG TXNDC5 ISM1 TMEM263 LONRF2 ZNF860 REEP1 CHSY3 FER1L5 DPPA4 GBP1 WNT2 SLC22A3 EMCN CALN1 BCAN SLC38A3 HS6ST3 AKAP19 LTBR TBX2 HOXC11 RBP5 ANO1 HOXB2 OTUD6B F12 SH2D3A ABCA8 PHC1 HSPA1A MEIS2 RCN1 GRID2 GPRIN3 TBC1D2B MEI1 MT1X ASAH1 LTK CSNK1E RASGRP3 SAMD11 ITGA1 PRCP TRIM55 MT1E COQ8A KANK3 DNAJC22 IL2RG ICAM2 PDIK1L HMX3 HLA-B SETSIP VSIR SBSPON LRRK2 CRACR2A SIX1 FAAH2 GLS2 CD302 BRD2 FAP NTN1 GPM6A MYH15 UNC5C ACAP1 POLE4 FGF9 HNF4G MT1G FA2H SLC4A4 CPZ HOXD9 RGS4 KPNA5 AP1M2 H2AJ FIBIN CCDC169 KRTAP19-1 COL4A2 TCEAL5 MARVELD3 CLDN7 CSH1 CLUL1 DNPH1 MELTF S1PR3 TIGD3 CCDC172 ZFP57 PYCARD ZMYND15 ZIC1 TMEM106C IGSF10 POFUT2 PARM1 AMBN RHOT1 ZNF649 SEPHS1 MNX1 MMP24 DMTN LAMA4 NALCN CXCL8 KLHL11 MALL RAET1L H1-0 GPR180 CDADC1 CHRM2 STAG3 GRPR BMI1 FMOD MEST SYP AQP6 IAH1 CTSA GLRB MNS1 SLFN11 TYRP1 EN2 LY75 ECHDC3 CCL7 FKBP14 ANKRD34B KCTD6 OLIG2 VAV1 RIT2 CYB5D1 FOXA1 ADAMTS8 KCNK10 TIMP1 SHISA6 TSPAN5 RNASEH2C FHL1 MAN2A2 COL3A1 COL4A5 ZNF578 CA12 SLFN13 MT1F ELOVL3 NEUROG2 CST1 EPCAM MST1R FOXE1 ADGRA2 CALCRL FSTL3 TIMP3 MAK CNNM4 TPPP TXNDC15 TBX20 SUSD2 C4orf51 ALDH8A1 FEM1B GDF3 ESRP1 DUSP26 SST SPTB NLRP7 ALDH1L2 CXCR2 FBN1 CARMIL3 ANKS1B HOXD10 TMEM80 ADGRG2 AFAP1L2 MGAT4A JAKMIP1 LHX4 LDHC IDI1 FAM78B PRR16 EPHX3 GPR83 MAL2 OXCT2 CNGA1 HLA-DPA1 ART4 FGF8 GALNT1 LOXHD1 CPQ CHODL NTRK2 FLT4 CXCL1 AGAP2 DNAJC12 TSKS MPP1 TRIM7 ITM2A SUCLA2 MIXL1 RCL1 BHLHE22 TBXT PLIN4 ADAM11 SNCAIP KLHL41 CFAP300 ZNF280A BOLA1 NR3C2 GGT5 NHERF1 TDRD6 MYBPC2 BSPRY NODAL PRR14 ARAP2 SLC18A2 SAXO5 CALB1 SP9 RELN CNTN2 RAD51C LRP10 ONECUT2 HAND2 ZNF667 HSPB6 SLC6A11 SHISA2 STOM SPDYC MEIS1 ANKRD24 TCHH NDFIP2 ADCY4 MB21D2 ST3GAL1 SLC6A17 RBM47 SUV39H1 PROK1 SPATA6L PRR15 TPST1 APC2 DUSP9 DPP4 LOXL4 MKX TRABD2A SYNPO SNX22 S100A14 UQCR10 NMUR1 VTN RAET1G ARFGEF3 FN1 BIK YY1AP1 NSG1 HTRA3 POLR3G SIX2 CCDC152 TAFA4 LUM FBLN5 MYDGF PRSS35 LMX1B HCAR1 FOXF1 RCCD1 PLPPR4 NMRAL1 TLX3 ADGRG5 FOXA2 HLA-F P4HB CCNO EML5 COL4A6 ZBTB33 KAZALD1 OTX2 ECEL1 TGFBR2 CCSER1 DLL1 GPR160 CCDC117 HLA-DOA CA4 ERVV-1 SLC22A2 COL15A1 STARD5 DPP10 GPRASP2 FOXD2 RNF40 IL6 EYA4 AKAP6 PDZD4 SYT11 TTC6 CLK2 ALX3 TRAPPC13 VAX2 GREM2 CCDC80 ZNF536 BRINP3 SLC17A7 GALNT5 GABRP ADAM9 MESP1 C1GALT1C1L PAX9 LMBRD2 PAK1 TKTL1 PCK1 ACTN2 USH1C ATP2C2 PCSK1N MEGF11 EMB NKX2-8 DLL4 CRHR1 NR2E1 PLAAT5 MESP2 ERAP2 RAB17 CRB3 CNTN5 ABHD1 ICAM1 TP73 CFI ERFE FZD5 SLC14A1 KCNIP3 PLPPR5 HGF ZNF98 PBX1 CGAS MCOLN2 SLC15A3 EPHA3 RASSF6 PLOD1 ZNF844 TENT5B CTSB PI15 CCN4 HLA-DRB5 ZNF501 ATP2A3 ERVV-2 SOD3 SLIT3 ABCC8 TFPI ENPP4 DOCK2 EXOC6 C1orf210 FAM199X IL15RA PIM2 CNNM1 GNA14 BMP10 ZNF350 CHGB PTX3 IRF8 ACSL1 PDIA2 NID2 HMX2 CAT RCN3 ERBB4 ZNF613 HES5 PLD1 NEFM UBB HOXC12 MGP FBXL8 HES7 F5 EDC3 SARM1 CABYR LMCD1 MFAP5 RTN1 FAM124A KCNE4 SPNS2 TERF1 ZNF248 UNC5D EPHA5 KLF12 COLEC10 RRAD IFIT3 CCDC183 NCOA7 CEBPD HESX1 POU3F3 LAYN PPP1R14C CRHBP NIPAL3 STXBP6 RPS4X VWDE LRRC32 HOPX BTNL9 TMPRSS2 ABHD14B TFPI2 PLD6 ITGAL SLFN12 ZNF677 SCG3 TYMP MORC4 BMP1 NELL1 LCK DPPA2 HDAC8 OLR1 CDIN1 GATM LINS1 PCSK6 CGA PCDH12 HLA-DQB1 RSPO2 CLEC2B DRAM1 LBX1 ULK3 CDH5 TMED10 YIPF5 COPZ2 SELE C1QTNF1 ARL17A NKX2-4 EHD3 ZCCHC12 CHST9 KCNQ5 DCAF12L1 PDIA5 CLEC1B PRKCQ AASS DLL3 SYNPO2L DCX ZYG11A ZNF804A TRIM43 THBD SHE SYT10 AKAP10 DCT ERLEC1 MYOM3 HLA-DRA PROK2 CDKN2B MOCOS ADAMTSL5 CSGALNACT1 ZNF572 FAM163B IQSEC2 ABHD15 FOXI2 OSMR SLC15A1 POU4F1 PAX7 KCTD19 KLF4 DOC2A ZNF454 CYP26A1 HLA-DRB1 IL33R SEMG1 APOD COL16A1 ABHD12B TNFAIP3 SVEP1 CDC50B BMP6 SRPK3 LRRC75A LAMA3 EMX2 MATK KCNA3 MYT1 FNDC3B E2F2 VASH2 FKBP10 LHFPL4 CXCL16 HTRA1 IL18R1 SUZ12 NOX5 EVI5 MACROD2 RPRD1A ADGRG6 MGARP BCO2 DNAJA4 HRH1 CD55 CRISPLD2 ARHGDIB SACK1F TLX2 PHF8 SDF4 ZNF502 FAM50B LHX9 AGMAT RAB27B ZXDA EML6 COL1A1 CKAP4 RADX CIMAP1B KIAA0319 NAXE ZNF253 PIK3R5 PTPRN2 ADAP2 ZNF24 PPP1R3E PCOLCE2 TLE4 HIRIP3 MYL4 CCKBR C1QL4 LTBP1 SCARA5 TBC1D8B INHBB GRID1 LAMB2 KCNV1 RIMS4 ZNF469 PAPPA OVOL2 CTBS CARD6 MPI CRIPTO IGFBP7 HLA-DOB POU5F1 SDHA GLB1L3 GOLGA6A ST14 ADAM12 ZNF492 GSTO2 HOXC13 P4HA2 PDLIM5 AADACL3 DCN RASEF HEATR5A SLC5A7 MR1 ULBP2 CD19 VWA5B2 BDKRB2 BDNF PLXNB3 NKD2 NOD2 DIS3 CPA4 BARX2 KDM5C LEFTY2 PLVAP GJA4 IGF1 PAX6 FOSL2 OTX1 HOXD11 DMRT3 PCNX2 CDH17 FOXQ1 SORCS1 ISL2 SIM1 FOXH1 YPEL4 FOXC1 IGFBP3 SOWAHA HYKK LRRN4 BTBD6 RFLNB GALNTL6 PRPH PLEKHH2 LONRF3 TBX4 NFKBIZ IL23A CCL2 MACC1 CLEC4F TDRP VCAM1 FBXL3 SPEN SLC2A10 TRIM52 SEC14L5 PEX11A CCDC141 STK32A CST2 CDH20 HPSE CNPY1 PSG4 KDF1 GJA3 MYH2 MASP1 PNPLA5 ZNF880 CRYBB1 C8orf33 CSRNP1 STAC2 RGS1 ABCA9 GGPS1 PRDM13 BDKRB1 PLN ZNF552 DLX4 RPL39L EPSTI1 SYTL4 TMEM125 CPA1 SLITRK5 CR2 KLHDC7A TGM2 FLT3LG TGFBR3 PAX1 SPARC KCNJ11 HSPA1B PPP4C SYK PPP1R13B TTC39C GOLIM4 CREB3L1 B3GAT2 CORIN FLVCR2 ITLN2 CHGA VSNL1 BARHL2 C1S HERC6 LYSMD1 MCHR1 SLC27A2 RWDD2B COL1A2 ROBO4 PLP2 CXCL14 CCDC68 GFI1 ARHGEF3 EGFLAM CBR1 COL5A1 SLC46A3 PIPOX GLIS3 GLDC ZNF506 EPHA10 EXOC8 IL4I1 STING1 RAB25 SMDT1 RUNDC3B TSLP TGFBI GRIN2C UPK3B ACOXL EGFL6 PRELP CD93 HSPA1L CNR1 PCDH17 OTUD1 ZNF829 PABPC4L ITPKA PRDM16 CER1 TRIM8 CFAP119 MCIDAS USP44 SIL1 CD69 SACK1E KCNC1 RYR3 SLA PRR9 DSG3 RHOV C1orf115 TRMT2B SPOCK3 ABCB1 EAF2 C15orf40 GBX1 SYCP2 IDO1 HEG1 TIPIN C3 HLA-DMB MAB21L2 NKX2-2 IFIH1 TSHZ2 IGIP POLG MAP4K1 CCDC116 DMRTA2 HSPG2 FOXP2 MAP3K13 ABCA10 CACNB4 EEF1A2 FLT1 PITX2 OAS3 SNAI3 CHST4 HMG20A PLA2R1 NPTX1 EPHA6 UACA DPEP1 PLOD2 DRC11 ZSCAN30 SAXO2 ASIC2 POM121L2 FOXG1 OSR2 RPL3L GGTLC2 FHDC1 ECE1 PTGS2 EN1 NOXA1 CR1L KCND3 CTHRC1 IL34 C5orf63 OPHN1 TM2D3 A2ML1 KLC3 FBLN2 YPEL3 SNAP91 SLC25A27 PYGL IL7R C7 SGIP1 CSH2 ZNF544 CKLF SMCO3 TLL1 CHPF2 CCDC184 ACSS1 IL33 COL4A1 ERP27 PROX1 NUCB1 SCN3A LOX AURKC VGLL2 LINGO2 HOXD1 DYNLT3 L1TD1 PRC1 POSTN CORO6 OLIG1 SIDT1 PPIC TRPC3 SELENOV NECAB1 ALPK1 INTS14 CD300E ZNF208 NLRP2 CAMK2B DMBX1 HTR2B PRRG4 DCDC2 TMEM178B DDX25 GBP2 ZFP42 NRN1 SULF2 M1AP TXK PIN4 HOXA4 IFNGR1 HPDL C1orf105 FAM81A

Column: 41598_2020_61734_MOESM12_ESM.xlsx-DEGs-FDR_0_05
Caption: Supplementary information12
Genes (79): ADAMTS12 NTN4 SACK1B SLC22A4 COL4A1 ADAMTS1 PTX3 RPS12 COL1A1 OR14I1 CXCL8 POMK FER1L6 TNFAIP6 MBTD1 RCC2 TXNIP DCP2 NCR3LG1 SECTM1 KLHDC3 LOXL2 MMP16 SLC7A11 KRTAP1-5 DNMT3A ADAMTS2 POGLUT2 ADAM12 CASP7 TFPI2 FAM167A NRG1 PCBP3 TDO2 JARID2 BAK1 AFF3 GPX7 SERPINB2 ANKRD52 SLC18B1 RNASEL SLC25A13 KRTAP1-1 PAN2 RAB27B ENTPD7 KDM5B COMMD2 SCML2 MTMR9 CDH13 BLMH KLF15 ELF2 IL20RB COL5A2 BIVM COL3A1 BDKRB1 WHR1 CDC25B ELN GTPBP2 KDM7A SPNS1 RMND5A ARRDC3 PRMT6 DTNA PTGS2 KRTAP1-3 ZBTB34 CLDN1 NADK2 TET1 IREB2 TET3

Column: 41598_2020_61734_MOESM12_ESM.xlsx-DEGs-Unnamed_2
Caption: Supplementary information12
Genes (76): HCN1 ASPA ENDOD1 PON2 STMN2 CD82 SDC1 ABCA8 PRUNE2 KIAA1549L FERMT1 BHLHE41 ABRACL APOBEC3B TMEM50B ENTPD1 MATN2 WNK3 HSD17B6 ELOVL6 ZNF626 OLFML3 FMO1 PDGFRL CXCL14 FDPS NSDHL OSR2 ACAT2 VSNL1 SLC1A1 PBK ACSS2 ALDOC PRELP RECK ENPEP TMEM97 CYP51A1 TGM2 F10 DHCR7 MFAP5 LRRN1 IGFBP2 ARHGAP22 AQP1 TIAM2 CNTN1 RDH10 TMEM35A UXS1 POLR3G RCN3 MXRA5 ACKR4 GCNT4 RRM2 IDI1 KDELR3 MAMDC2 OLFML2B STS FABP3 FMOD CD36 GALNT5 B3GAT3 TMED5 CRABP2 ACTG2 PCOLCE2 GPC3 CADPS PIK3IP1 WFDC1

Column: 41598_2020_61734_MOESM12_ESM.xlsx-DEGs-Unnamed_32
Caption: Supplementary information12
Genes (32): GOLGA8N KIR2DL2 NPIPB4 CT45A8 TBC1D3C KRTAP4-7 KIR2DS4 SSX1 NBPF3 PKD1 GAGE12J SSX2 PCDHA11 GOLGA8S KIR2DL1 PCDHGA11 KIR2DS3 GAGE12G CT47A10 SNRPN KRTAP10-10 POTEG IFNA4 SMN1 GAGE2D ANKRD20A1 KIR2DS1 KIR2DS5 PSG2 IGH ZNF28 HLA-DRB3

Column: 41598_2020_61734_MOESM12_ESM.xlsx-DEGs-Unnamed_35
Caption: Supplementary information12
Genes (28): GOLGA8B IFNA1 CT47A7 SSX1 IGK GAGE12J PCDHA12 PCDHGB1 AGAP4 GUSB KIR3DS1 POTEC POTEG SMN1 TBC1D3C KIR2DS3 TBC1D3B NPIPB3 KIR2DL1 GAGE12G KIR2DS1 PSG1 SSX2B HLA-DRB1 KIR2DL4 GOLGA8N GAGE13 NBPF1

Column: 41598_2020_61734_MOESM12_ESM.xlsx-DEGs-Unnamed_38
Caption: Supplementary information12
Genes (23): GOLGA8G TBC1D3B GAGE13 KIR2DS1 KIR3DL2 GAGE2E NBPF14 KIR2DL3 PCDHA13 SSX2B TBC1D3F SSX2 PCDHGB2 POTEC HLA-DQB1 KIR2DL4 NPIPA1 GAGE12G KIR3DS1 CT47B1 NPIPB3 IGK POTED

Column: 41598_2020_61734_MOESM12_ESM.xlsx-DEGs-Unnamed_41
Caption: Supplementary information12
Genes (19): KIR3DL2 NPIPA1 KIR2DL2 GAGE6 SSX2 KIR2DL3 GAGE2B POTED KIR2DL4 GOLGA8G POTEH NPIPB5 CT47A11 PCDHAC1 PCDHGB3 NPIPB3 TBC1D3F GAGE13 KIR3DL1

Column: 41598_2020_61734_MOESM12_ESM.xlsx-DEGs-Unnamed_44
Caption: Supplementary information12
Genes (16): NPIPA1 KIR3DL1 PCDHAC2 KIR2DL1 NPIPB4 KIR2DL3 NPIPB5 KIR2DL2 GOLGA8A PKD1 SMN1 PCDHGB5 GAGE2B GAGE2C GAGE2E POTEH

Column: 41598_2020_61734_MOESM12_ESM.xlsx-DEGs-Unnamed_47
Caption: Supplementary information12
Genes (13): KIR2DL1 PCDHA9 KIR2DS5 GAGE12I NPIPB3 NPIPB5 PCDHGB6 PKD1 GAGE6 KIR3DS1 KIR2DL2 GAGE2E NPIPB4

Column: 41598_2020_61734_MOESM12_ESM.xlsx-DEGs-Unnamed_50
Caption: Supplementary information12
Genes (11): PCDHGB7 GAGE7 NPIPB4 NPIPB3 KIR2DS3 GAGE5 GAGE12I KIR2DL1 KIR3DS1 NPIPB5 KIR3DL2

Column: 41598_2020_61734_MOESM12_ESM.xlsx-DEGs-Unnamed_56
Caption: Supplementary information12
Genes (9): NPIPB3 GAGE4 KIR3DL1 GAGE2C SNRPN PCDHGC5 KIR3DL2 KIR2DS5 GAGE6

Column: 41598_2020_61734_MOESM9_ESM.xlsx-Key_TFs_regulating_genes_in_co--TF
Caption: Supplementary information9
Genes (920): EHF JUNB TBL1X ZFX BACH2 TCF7L2 CTCFL SMAD7 APBB1 PKNOX2 SOX21 ZBTB14 BCL6 NOTCH3 RBMX EN1 OTX2 CREB1 NR1H3 ETV5 RFX4 VAX1 CPEB1 SP1 HOXA1 E2F5 TAF12 DMRTA1 PIAS1 ING1 SUZ12 ZNF267 ID2 RFX3 RREB1 PIAS2 TRERF1 ETS1 CTNNBIP1 NR2F1 KLF15 MTA1 ZNF24 HDGF DNMT3L POU5F1B FOXD1 TCF4 HOXC9 ZNF202 ESR1 SMAD3 MESP1 ITGB2 EZH2 ATF4 RBPJ LHX2 NR3C2 NCOA2 TCF3 HBP1 SOX6 LIN28A EVX1 HOXB2 STAT3 E2F6 HOXB9 SP7 HIC1 HMX2 TBX5 HOXC4 STAT1 HES1 GTF3A FOXD3 BRIP1 CDC5L FOS MYOD1 SP8 IRX5 SOX10 HSF1 SPDEF NFATC2 RFXANK PAX7 GTF2F1 MEN1 CCNT2 DLX5 PROX1 MAFK IRF3 SPIB HMGN3 HEXIM1 STAT5A FOXL2 HOXA9 BTAF1 RXRG MXD4 HIVEP2 SND1 MSC PBX1 BRD7 GLI2 ETV6 FOXJ1 GLI3 SOX30 ZNF740 ZNF160 PTF1A UBTF IRX3 POU6F1 KLF7 FOSL1 NFIC IFI16 LIMD1 NR6A1 STAT2 BARX2 BHLHE22 KLF2 ARX NR1D1 KLF6 TEAD4 ZEB2 DNMT3A MSX2 HMGA1 CCDC6 SIX5 ZNF217 BMAL2 SIM2 PITX3 TFAP2E IRF6 PAX3 JUND NHLH2 ARID5A ESRRA KDM2A HOXC11 MED1 DBX1 GATA6 NFKB1 TCF12 CRABP2 ZNF76 LBX2 HMGB2 HAND1 SPEN NFE2L1 MSX1 FOXN4 ALX4 TCF7 TFAP2B SSB SOX17 DLX4 TLX1 SNAI2 TBX19 ESRRG ELK4 ETV7 PITX1 ZIC1 NKX2-1 NAB1 CRTC1 TNFAIP3 FOXO4 OLIG3 IRF9 KAT6A GSC CNOT8 PIAS4 NR4A3 WRNIP1 HOXC5 PRRX1 RFX7 CENPB POU2F1 RNF14 HDAC5 HIRA HES6 CHD8 PAX5 NR4A1 MEF2B SHOX SMARCC2 OLIG2 TFAP2A TOPORS NR0B1 KCNIP3 TSC22D3 NFATC1 EN2 MNT BMAL1 HOXB4 ILF3 PHF10 HMX3 TBX3 ZSCAN21 RBBP7 TBX1 PLAGL1 ALX1 PHB2 TSG101 JUN SLC2A4RG PER2 ZNF148 HSF4 DEK SETDB1 CNBP HOXA10 NKX2-4 HIPK2 SREBF1 CBX7 ZIC3 SETBP1 SIX6 NPAS3 ZNF410 ZBTB7B XRCC5 MAX ASCL2 HR SALL3 ZNF281 BCL11A ESX1 HOXA3 JDP2 TCF7L1 ZBTB16 HOXA6 GBX1 SMARCC1 PPARA KDM4B YBX1 CREB5 EOMES CREB3L1 FIGLA ATF3 CEBPD MBD1 CEBPG NCOA3 KLF16 SNIP1 RFX2 RFXAP FOXP2 NKX2-6 MAFG EBF1 GZF1 FOSB DNMT1 ENO1 GRHL1 MITF NR3C1 IRF5 TEF CEBPB RBL1 PIAS3 ZNF652 TFCP2L1 RARB HESX1 INSM1 ELF1 POU6F2 RFX1 ERG POU2F3 MAF SUPT3H HES7 FOSL2 USF2 MNX1 FOXM1 DMRTA2 SF1 ELL TBPL1 VHL MEOX1 STAT6 NRIP1 LRRFIP1 SIRT1 EMX1 APEX1 CTNNB1 TAF1 PRDM1 SLA2 RAD21 ZBTB17 HOXB13 FOXA3 SOX15 RAD51 EGR1 TLX2 TCEAL1 HOXA7 YY2 SMURF2 THRA ZNF143 VENTX ZZZ3 EMX2 HOXD11 ATF7 OTP NR1I2 CTCF HERPUD1 PAWR CBX6 GATA3 ZBTB49 CRX NR1H2 NHLH1 PREB PLAG1 CUX1 FOXJ3 MIXL1 GABPB1 GATA2 SCAND1 ELF3 ONECUT3 BCL11B LHX3 MLLT3 SEC14L2 TRIM16 SREBF2 NKX1-2 POLR3A ASXL1 E2F1 DDB2 VSX2 GATA5 HAND2 ISX ATF6 HHEX ZNF524 HIF1A PTMA ZBTB33 UNCX HSF2 TSC22D1 HOXD1 FOXO3 SOX2 GMEB2 HDAC11 CREM DMBX1 POU3F3 MYCN POU4F2 MAZ ETS2 ING2 ID1 FOXJ2 PER1 BCLAF1 DBX2 PAX2 MCM6 HOXA2 ECD PDX1 FOXB1 FOXQ1 SOX14 HOXC6 ELF4 HEY2 PHOX2A HMGN1 ARID1A PARP1 MYB EP300 FOXF2 TBX2 MEF2D CTBP2 KLF10 EGR2 DBP DR1 DMRT1 ZNF691 L3MBTL1 HOPX MEOX2 IRX2 BTF3 GBX2 ZNF219 NUPR1 FOXP1 ZBTB2 USF1 HMBOX1 FOXN1 PATZ1 POLR1A LMX1B NRF1 FUBP3 CBX5 FOXF1 TRIM28 CLOCK NFIA OTX1 PPARG HOXB8 NEUROG2 KDM4C PGR FOXC1 OSR1 ATF5 LHX9 TFCP2 ZBTB18 TRIM24 SIRT6 COP1 MYBL2 ASH1L HDAC9 TFAP2C TFEC NKX2-8 IRF2 MTA2 IRX6 CEBPA ONECUT2 BHLHA15 PPARGC1A POU3F1 GTF2B TLE5 NKX2-3 POLR1H ZSCAN16 SATB1 HTATIP2 HMX1 TP53 NFE2L2 HDAC1 LHX8 AHR SOX5 TGIF2 RB1 SMAD4 MTA3 ARID3A PRDM14 HOXD12 RUNX2 NPAS2 RELA HOXB6 NFRKB FOXC2 MXD1 NFIB TAF5 FUBP1 PKNOX1 LMO3 TCF19 HOXD10 BIN1 SP100 GCM1 HOXC8 LDB1 ELK3 SMC3 HNF4A IRF4 TP73 RUVBL1 NFIX GFI1 SP3 TTF2 RORA SOX8 LEF1 MAFF ONECUT1 TFAP4 NF1 ZBTB5 RXRB FOXL1 BHLHE41 SMAD1 E2F2 MLX FLI1 E2F8 IKZF3 GLI1 HOXD9 HDAC4 RELB BARD1 TFDP1 MAFA EWSR1 NR5A1 OLIG1 HMGA2 MLLT10 BRF2 SP2 ELK1 MEF2C ZFHX3 MCM4 MED23 TRPS1 E2F4 EIF2AK2 NPAS1 SOX9 BATF3 CEBPZ LMO4 SALL4 HEY1 ERCC3 ESR2 REST DLX1 PA2G4 EPAS1 SKI ETV2 TAF7 GABPA HOXC13 BACH1 MEF2A KLF11 BARHL2 HDAC2 HIC2 ZHX2 TEAD1 TFEB XRCC4 EGR3 CHD2 EGR4 NSD2 MYEF2 ARNT URI1 MEIS1 CDX1 MRTFA APC ISL2 GABPB2 ZNF224 MAFB TRIB3 SIX1 TP53BP1 LYL1 FOXO1 ABL1 ZSCAN26 SRF RUNX1 CDX2 NR2F2 MBD2 KAT2A HOXD8 HOXA4 ZNF263 IKBKB EVX2 POU3F2 KLF3 IKZF1 ZEB1 TCF21 ETV3 RB1CC1 MTF1 ERF ID4 DMRT3 NFYB NFATC4 HIF3A NR5A2 LCOR NELFCD TAL1 UTF1 ALX3 HOXA13 ZBTB6 HOXD3 MEIS2 TAF4 KAT5 ZNF383 SOX12 IRF1 HDX FUS LHX6 FOXA1 ZMYND11 SIX4 ZSCAN4 ZIC2 TEAD3 WWTR1 E2F3 ZBED1 PAX6 NKX2-2 ZFP36 SKIL HAX1 ZNF713 MDM4 ZNF175 YY1 ANKRD1 DLX2 FEV RUNX3 MYBL1 FOXG1 AR HLTF BPTF NOTO SP4 MECP2 NAB2 MED15 BTG2 NR2F6 ZNF444 ZNF274 SATB2 ZFP36L1 KLF13 NKX3-1 KLF12 KLF9 SHOX2 CTBP1 ZNF423 MAML1 ATM SMARCA1 PIR ETV1 BCL6B NR2E1 MYOCD ZNF350 CREBBP EAPP NKX6-1 SMARCA4 KAT2B NRL ASCL1 TP63 NR4A2 SMAD2 MXI1 NCOA1 HCFC1 DLX6 ZNF75A FOXK1 NANOG NKX2-5 HOXD13 HLF ELF2 PAX9 POU2F2 ZNF384 FOXO6 TBP NFYC SOX18 MZF1 JARID2 FOXA2 SOX13 HOXB7 UBP1 STAT4 HOXB5 BBX RARG TRRAP E2F7 SOX7 THAP1 PAX8 VDR POU4F1 SOX1 IRX4 SNW1 HLX KHDRBS1 SRCAP NFKBIA AIRE ID3 ARID5B BDP1 PRRX2 MEIS3 NFKB2 ATOH1 HES5 HDAC7 HOXA5 TBX15 TBX4 STAT5B HNF4G HDAC8 ATRX FHL2 SMARCB1 FOXP3 SNAI1 TWIST2 BCL3 REL NFYA GATA4 PRDM4 TBXT ING4 SOX4 RARA NFAT5 NFATC3 NKX6-2 ZHX3 TWIST1 PTTG1 KLF8 HOXC10 RFX5 PBX2 NR2C2 HOXC12 CBX8 MGA SFPQ RBL2 PITX2 NELFB KHSRP BRCA1 HDAC3 FOXD2 WWP1 DDIT3 NFIL3 PML RHOXF1 PPARD IRF7 LHX4 HDAC10 HOXA11 PAX1 ESRRB WT1 TBX21 ZBTB7A FOXE1 COPS5 AIP HNRNPD ILF2 CHD4 MCM2 CREB3L2 TBX20 HOXB1 HOXB3 SERTAD1 SOX3 MYC PURA XBP1 CBFA2T3 ZBTB12 ZNF300 CDCA7L RXRA OSR2 FOXH1 SIRT2 THRB ZNF382 KLF5 XRCC6 GLIS3 SRSF1 NPM1 NFE2 CITED2 ZNF35 ERCC2 NSD1 NCOA6 BHLHE40 ATF2 RAX PLAGL2 IRF8 SIN3A TFE3 SUGP1 HOMEZ EHMT2 PBX3 BARX1 TGIF1 ISL1 VAX2 TBR1 ATF1 NCOR1 LMO2 POU5F1 XPC CREB3 KLF4 DLX3 NCOR2 HINFP NKX3-2 CNOT7 TIAL1 IKZF2 ETV4 BRF1 E4F1 SOX11
